Source: Rummagene, which extracts columns of genes from supplementary tables. Genes are given as human symbols even where the study used another organism, and not in the table's order.

Genes (11): PTPRC, NCAM1, CX3CR1, CD14, LAMP1, CD27, KLRK1, ITGA1, CD69, CXCR3, KLRC1
Column: Table_4.xlsx-Sheet1-Antigen
Caption: or thawed cryopreserved cells were stained with antibodies against lineage-defining cell surface markers ( **Table S4**)  Click here for additional data file

Paper: PMC9808525
